Paper: PMC6966707
Source: Rummagene, which extracts columns of genes from supplementary tables. Genes are given as human symbols even where the study used another organism, and not in the table's order.

Column: CJP2-6-55.nxml--Gene
Caption: the psoriatic population, such as polymorphisms of the HLA‐C and HLA‐B regions and the ERAP**1**  SNPs carried by HS patients developing paradoxical psoriasis after anti‐TNF‐α therapyERAP1HLA‐C regionHLA‐C region (HLA‐Cw6)HLA‐C region (HLA‐Cw6 2v)IL23RNFKBIZIL12BTNF‐αIL17FTRAF3IP2TNFAIP3TYK2IL17RACDSNCCHCR1
Genes (11): TRAF3IP2 CCHCR1 IL17F CDSN IL23R IL12B TYK2 ERAP1 TNFAIP3 NFKBIZ IL17RA
